Paper: PMC3176154
Gene lists read by software from the paper's tables and supplementary files (Rummagene). Names were converted to human gene symbols, whatever the organism studied; row order is not kept.

Column: 1477-5956-9-48.nxml--Unnamed_3
Caption: proteins in Caco-2 cells were up-regulated in response to treatment with mutant rTcdA (Table **1**)  Regulated proteins in Caco-2 cells after treatment with rTcdA wt or mutant rTcdA using ICPL-LC-MS-techniqueGene nameACAT 2ENO1ANXA3GFPT1MIFPRDX2PRDX1RPS16RPS17RPS3RPS9RPL18RPL18ARPL8RPL9GLUD1HNRNPA1PTBP1GANABPRKCSHHSP90B1P4HBPDIA4FLNAACTBFLNBVIL1APOECKBPRDX6
Genes (29): ACTB, ANXA3, APOE, CKB, ENO1, FLNA, FLNB, GANAB, GFPT1, GLUD1, HNRNPA1, HSP90B1, MIF, P4HB, PDIA4, PRDX1, PRDX2, PRDX6, PRKCSH, PTBP1, RPL18, RPL18A, RPL8, RPL9, RPS16, RPS17, RPS3, RPS9, VIL1
